Source: Rummagene, which extracts columns of genes from supplementary tables. Genes are given as human symbols even where the study used another organism, and not in the table's order.

Genes (10): PIK3C2A, COL11A1, PLEKHA7, RPS13, NUCB2, EPDR1, PCMTD1, GLIS3, C10orf53, FERMT2
Column: iovs-65-14-18_s002.xlsx-Dataset2-Unnamed_3

Paper: PMC11629910
